Paper: PMC13720026
Source: Rummagene, which extracts columns of genes from supplementary tables. Genes are given as human symbols even where the study used another organism, and not in the table's order.

Column: 41467_2026_78068_MOESM1_ESM.pdf-0-Space_group
Genes (7): C2, C3, C5, C6, C7, H1-0, HSPB8

Column: 41467_2026_78068_MOESM1_ESM.pdf-3-Space_group
Genes (10): C2, C3, C4A, C5, C6, C7, C9, HM13, HSPB8, NR4A1
